Paper: PMC7858123
Source: Rummagene, which extracts columns of genes from supplementary tables. Genes are given as human symbols even where the study used another organism, and not in the table's order.

Column: MOL2-15-364-s005.xlsx-DEG-miRNA-Gene
Caption: a differential intratumoral expression in high‐risk NB with 11q deletion (Fig. 7 and Table **S5**)  Table S5. Differential expression of genes targeted by the 11q allocated miRNAS based on the Westermann cohort data, exclusively selecting high‐risk NB with 11q deletion vs. normal 11q, using R2 genomics analysis and visualization platform (https://r2.amc.nl)  Click here for additional data file
Genes (15): PPP1R15A, SPRED1, MAFB, NDFIP1, GPR35, SPN, ABR, NF1, CRY2, PPP1R2, CDC73, PTPRH, SERPINB9, ITGA1, TRAF1

Column: MOL2-15-364-s004.xlsx-GO_0006470-ID
Caption: a network map of the biological pathways affected by the 11q miRNAs set (Table **S4**)  Table S4. Gene Set Enrichment Analysis (GSEA) of targeted genes by 11q miRNAs were analyzed with the R package (PGSEA) from BioConductor (http://www.bioconductor.org/biocLite.R). Tab 1 contains the results of the functional profiling using the GO database. Tab 2 contains the enriched biological processes of the 11q miRNAs set targeted genes. Functional blocks from the GO Biological Process (http://www.geneontology.org/) are used in this analysis. A significance level of 0.05 was used. Tab 2 displays the significant and nonredundant terms (N regulated = 11). Response to cytokine (GO:0034097) contains genes that significantly predict cytokine‐mediated signaling pathway (GO:0019221) as well as cellular response to cytokine stimulus (GO:0071345) and thus, the last two pathways are combined in the first one. In the same manner, negative regulation of immune system process (GO:0002683) contains genes shared with the regulation of immune system process (GO:0002682) and is also contained in the first one. Complete targeted genes list and KEGG pathways for each Biological Process is indicated in the subsequent tabs (GO_0006470, GO_0030031, GO_0043043, GO_0002682, GO_0006518, GO_0009617, GO_0045732, GO_0019221, GO_0002683, GO_0071345, GO_0034097)  Click here for additional data file
Genes (14): PPM1F, PPP1R16B, PPP1R15A, PTPRH, DUSP2, ITGA1, CYCS, SPRED1, EYA1, SH3RF2, PTPRR, PPM1A, CRY2, PPP1R2

Column: MOL2-15-364-s004.xlsx-GO_0030031-ID
Genes (14): ACTN2, FGD2, PLD1, RHOQ, TCHP, MCIDAS, CCDC88A, VAV2, PPP1R16B, WNT1, RAP2A, INTU, SLIT2, ATP7A

Column: MOL2-15-364-s004.xlsx-GO_0043043-ID
Genes (18): EIF1AD, PPP1R15A, RPL28, EIF4A3, CNOT6L, POLR2D, FURIN, SESN2, CHCHD1, MRPL52, UHMK1, ANKRD42, RPL27A, EIF3M, RWDD1, RPL14, MRPS11, AIRE

Column: MOL2-15-364-s004.xlsx-GO_0002682-ID
Genes (31): ABR, PSMC4, NF1, CYP19A1, VAV2, SKP1, THPO, TRAF6, ARRB2, CDC73, AIRE, SERPINB9, PRKD2, NDFIP1, LTA, LILRA1, CD3E, IRAK3, SPN, WDFY1, MAFB, HSPA1B, LAG3, CD4, GREM1, SUMO1, SLIT2, IL7R, WIPF2, CSF3R, TRAT1

Column: MOL2-15-364-s004.xlsx-GO_0006518-ID
Genes (23): EIF3M, AIRE, ANKRD42, CHCHD1, PPP1R15A, RPL27A, UHMK1, RWDD1, MRPL52, CNOT6L, RPL14, MRPS11, APOE, EIF4A3, APH1A, CHRNA7, MME, NPEPPS, RPL28, EIF1AD, FURIN, POLR2D, SESN2

Column: MOL2-15-364-s004.xlsx-GO_0009617-ID
Genes (14): SASH1, IRAK3, SERPINB9, TFPI, LYPD8, LTA, TRAF6, IFNE, SPN, IRF5, CDC73, CD4, ABR, AZU1

Column: MOL2-15-364-s004.xlsx-GO_0045732-ID
Genes (17): RNF40, NDFIP1, SH3D19, ATG4B, SGTA, SUMO1, SNX33, FZR1, TNFSF12, RNF166, APOE, BARD1, PSMC4, SKP1, FURIN, CUL3, MDM2

Column: MOL2-15-364-s004.xlsx-GO_0019221-ID
Genes (20): THPO, SUMO1, IL38, CNTFR, IRF5, IRAK3, CCL11, TRAF6, SLIT2, TNFSF12, TRAF1, PSMC4, PXDN, IL7R, CSF3R, HSPA1B, IL3RA, GPR35, IFNE, LTA

Column: MOL2-15-364-s004.xlsx-GO_0002683-ID
Genes (14): ARRB2, NDFIP1, IL7R, GREM1, LAG3, CYP19A1, SLIT2, SERPINB9, IRAK3, NF1, CDC73, SPN, ABR, MAFB

Column: MOL2-15-364-s004.xlsx-GO_0071345-ID
Genes (23): IFNE, THPO, TNFSF12, HSPA1B, PXDN, CSF3R, IL3RA, TFPI, IRAK3, PSMC4, GPR35, TRAF6, SLIT2, CNTFR, IRF5, LTA, SUMO1, DDX41, IL38, IL7R, TRAF1, CCL11, MME

Column: MOL2-15-364-s004.xlsx-GO_0034097_x0009-ID
Genes (24): THPO, MME, IL38, IL7R, IL3RA, IRAK3, PSMC4, CCL11, TFPI, GPR35, HSPA1B, LAMP3, IFNE, CNTFR, LTA, IRF5, PXDN, DDX41, SUMO1, CSF3R, SLIT2, TRAF1, TNFSF12, TRAF6
